Paper: PMC9390961
Source: Rummagene, which extracts columns of genes from supplementary tables. Genes are given as human symbols even where the study used another organism, and not in the table's order.

Column: 41416_2022_1932_MOESM7_ESM.xlsx-S3_drug_targets-Suppl_Table_S3_Targetable_molecular_alterations_in_iCCA_patients
Caption: Nineteen of the 82 genes (2**3**)  Supplementary Table 3
Genes (19): ALK, BAP1, BRAF, BRCA1, BRCA2, ERBB2, FGFR2, FGFR3, IDH1, IDH2, MET, MLH1, MSH2, MSH6, NRG1, PALB2, PIK3CA, PMS2, POLE
